Gene lists read by software from the paper's tables and supplementary files (Rummagene). Names were converted to human gene symbols, whatever the organism studied; row order is not kept.

Genes (6): C2, C3, C4A, C5, C6, PRB3
Column: ECE3-7-14-s001.docx-0-Microcommunity
Caption: Click here for additional data file

Paper: PMC5216625
